Paper: PMC11786050
Gene lists read by software from the paper's tables and supplementary files (Rummagene). Names were converted to human gene symbols, whatever the organism studied; row order is not kept.

Column: jcav16p1228s1.pdf-0-Gene
Genes (41): ACAN ACHE ADAMTS1 ADAMTS10 ADAMTS13 ADAMTS14 ADAMTS15 ADAMTS16 ADAMTS17 ADAMTS18 ADAMTS19 ADAMTS2 ADAMTS20 ADAMTS3 ADAMTS4 ADAMTS5 ADAMTS6 ADAMTS7 ADAMTS8 ADAMTS9 AGRN AMELX AMTN ANG BCAN BGN CCDC80 CERT1 COL2A1 COL4A1 COL4A2 COL4A3 COL4A4 COL4A5 COL4A6 COL5A1 COL6A1 COL6A2 COL6A3 COL7A1 COL8A1

Column: jcav16p1228s1.pdf-1-COL8A2
Genes (42): COL12A1 COL14A1 COL15A1 COL17A1 COL18A1 COL28A1 COL9A1 COL9A2 COL9A3 COLQ CST3 CTSA CTSB CTSD DCN ECM1 EFEMP1 EFEMP2 EGFL6 EGFLAM FBLN1 FBLN2 FBLN5 FBN1 FBN2 FBN3 FGF9 FMOD FN1 FRAS1 FREM1 FREM2 FREM3 HAPLN1 HMCN1 HMCN2 HSPG2 ISLR LAD1 LAMA1 LAMA2 LAMA3

Column: jcav16p1228s1.pdf-2-LAMA4
Genes (42): LAMA5 LAMB1 LAMB2 LAMB3 LAMB4 LAMC1 LAMC2 LAMC3 LOXL1 LOXL2 LOXL4 LUM MATN1 MATN2 MATN4 MEP1A MEP1B MMP1 MMP17 MMP2 MMP21 MMP26 MMP7 MMRN2 NELL1 NELL2 NID1 NID2 NPNT NTN1 NTN4 OGN OPTC P3H1 P3H2 PAPLN PODN POSTN PTN PXDN PXDNL RECK

Column: jcav16p1228s1.pdf-3-SERPINF1
Genes (42): ADAM10 ADAM17 ADAM9 CD151 CD44 COL13A1 CSPG4 DAG1 DCC DDR1 SEMA3B SLIT1 SLIT2 SLIT3 SMC3 SMOC1 SMOC2 SPARC SPARCL1 SPOCK1 SPOCK2 SPOCK3 SPON1 SPON2 TGFB1 TGFB2 TGFBI THBS1 THBS2 THBS4 TIMP1 TIMP2 TIMP3 TINAG TINAGL1 TLL1 TNC USH2A VCAN VTN VWA1 VWA2

Column: jcav16p1228s1.pdf-4-DDR2
Genes (42): EVA1A EVA1B EVA1C GPC1 GPC2 GPC3 GPC4 GPC5 GPC6 ITGA1 ITGA10 ITGA2 ITGA2B ITGA3 ITGA4 ITGA5 ITGA6 ITGA7 ITGA8 ITGA9 ITGAM ITGAV ITGAX ITGB1 ITGB2 ITGB3 ITGB4 ITGB5 ITGB6 ITGB7 ITGB8 MEGF9 MMP14 MPZL2 MUSK PTPRF ROBO1 ROBO2 ROBO3 ROBO4 RPSA SDC1

Column: jcav16p1228s1.pdf-5-SDC4
Genes (8): TENM1 TENM2 TENM3 TENM4 UNC5A UNC5B UNC5C UNC5D
